Paper: PMC12266526
Source: Rummagene, which extracts columns of genes from supplementary tables. Genes are given as human symbols even where the study used another organism, and not in the table's order.

Column: main.nxml-Table_2-Gene_primer
Genes (99): TFEC, MS4A4A, IGFBP5, CD74, GABRB3, CDK5R1, SLC16A10, SPP1, ITGAM, DENND2D, TMEM119, IRF5, MSLN, F13A1, IL1B, TLR2, DMXL2, GIMAP5, L1CAM, SALL1, HMOX1, CXCL10, BCAN, ICAM1, CCL2, CD2, IRF8, CBLN1, CD37, CXCL11, BMP2K, CX3CR1, ITGA4, FCER1A, TNF, STAT1, VCAM1, AHR, GPSM3, PLEKHO2, FCGR2B, TLR5, CD163, SERPINE1, CCL8, IL16, OLIG2, PDCD1, IL1R1, CD44, CLEC10A, NRXN1, PTGES2, NFIL3, IL2RG, FASLG, ITGAL, HAVCR2, PILRA, DLGAP1, GLRB, CLEC5A, IL6, B4GALT1, IL1A, NOS2, IDO1, FLCN, BSN, HPRT1, LOXL3, CD274, IL18, CD69, CHI3L1, S100A6, TNC, ARG1, ANGPT2, CLEC7A, CTSH, ATP6V1G2, PARVG, MAP2, GLI2, CEBPB, P2RY12, LGALS9, VDR, IL10RA, TREM2, IL10RB, IL10, TNFRSF1B, ENTPD1, CCL7, CD209, DPYSL4, GRIA3
